Source: Rummagene, which extracts columns of genes from supplementary tables. Genes are given as human symbols even where the study used another organism, and not in the table's order.

Genes (5): SAG UNK AXL RRAD ALAD
Column: 41597_2020_Article_495.nxml--Unnamed_0
Caption: heart’s electrical axis (see Table **10**)  Distribution of heart_axis as introduced in ECG StatementsUNKMIDLADALADRADARADAXLAXRSAG

Paper: PMC7248071
